Paper: PMC13743250
Gene lists read by software from the paper's tables and supplementary files (Rummagene). Names were converted to human gene symbols, whatever the organism studied; row order is not kept.

Column: v1.xml-Table_1-mRNA; v1.xml-Table_1-Ensemble_ID; v1.xml-Table_3-mRNAs
Genes (6): HDAC10 MSH2 MSH4 PCNA PRKCG RPA1
